Paper: PMC7216752
Source: Rummagene, which extracts columns of genes from supplementary tables. Genes are given as human symbols even where the study used another organism, and not in the table's order.

Column: NIHMS1564247-supplement-1.xlsx-Table_1-Supplementary_Table_1
Caption: study the impact on HSC transcriptional priming, before secondary genetic events may take place31 (**Supplementary Table 1**)
Genes (576): POFUT1 LFNG FANCL ZNF24 STAT5B FOXL2 TSHR CDC73 MCL1 SUFU YAP1 AURKB PIK3CA NSD2 HNF1A BTG2 MAP3K7 PIM1 CALR AXIN1 ALK CASP8 TLL2 SDHAF2 SMARCD1 CD58 D2HGDH EZH2 TSC1 RNF43 MRE11 TSC2 BIRC2 TET2 BACH1 EED CSF3R RAD52 TMEM127 EPHA5 PBRM1 STAT5A PHOX2B ERCC3 GNAS ALOX12B TNFRSF11A MAPK1 TRAF2 MAP3K13 ERCC5 MET RUNX1T1 CD274 GNA11 SMARCA1 NOTCH3 AXL FANCF ECT2L CDH1 NFE2L2 KEAP1 APC SOCS2 ESR1 GADD45B PRSS8 MAFB RBM10 ICOSLG LATS1 ASXL3 RB1 RAD51C ROS1 SDHB NOTCH1 HLA-B NFKBIA CHEK1 H3-5 MAP2K1 TRAF7 NTRK1 ESCO1 FANCC PAK1 CXCR4 ZRSR2 DNM2 RPA1 ERBB4 NCSTN STK11 PARP3 JAK2 MIB1 PRKN BBC3 PIK3CD FLYWCH1 MEF2B SMARCB1 ABRAXAS1 STAG2 MYOD1 ELP2 BCL2 GATA1 GNA13 TENT5C ABL1 CPS1 EPHB1 ATRX FANCI GRIN2A NUP98 KLF4 MAP3K6 CCND2 MAP3K14 TNFSF9 RPS6KB2 TCF3 PDK1 SH2D1A EPHA7 NUP93 PTPRS S1PR2 SOX2 CHUK RASA1 BTK RAD21 CREBBP FAT1 PTPN11 CBFB CDK4 PARP2 AMER1 SMC3 REL SF3B1 FOXO1 CYLD BCL2L11 PIK3C2G CDK12 CDC50A NKX2-1 KLHL6 PTPN2 RAD51B MYCN PCLO GATA3 HIF1A EMSY PNRC1 FGF4 ADGRA2 FANCE NFKB2 BCORL1 CD276 ARAF GNAQ TNFAIP3 GREM1 FGF6 ETS1 SOCS3 PMS1 BCL2L1 BRSK1 RPL35A HGF PLCG2 PTCH1 MTOR SMC1A SGK1 MEN1 CD79A SMARCA4 CCND1 NOD1 BTLA MYD88 EGFR MDM4 NCOR2 GSK3B IFNGR1 FBXO31 RHOA ARID1A MSH6 KDM2B BIRC3 POGLUT1 RPS19 MLH1 PDCD1 CDKN1A EPCAM BRAF CCT6B TBX3 FGF10 NOTCH4 H1-2 RAD51 RAC1 CBL POT1 PLK2 H2AC17 NOTCH2 STAT6 MPL H2AC16 TET3 BMPR1A NBN NKX3-1 DUSP2 MAP2K4 SUZ12 KDR AKT2 MDC1 NFKB1 TYK2 CRKL GTSE1 FGF23 HMGA2 LATS2 MAGED1 PIK3C3 FGFR2 WDR90 MUTYH PRKAR1A CIITA MTAP ASMTL IGF2 EIF1AX PARP4 SDHA FHIT DTX1 IKZF3 BCOR TCL1A AAMP PASK AURKA FGFR4 RPL15 DAXX FOXA1 IKBKE SMO IL7R BAP1 MSH2 DCUN1D1 VTCN1 ERG TIPARP CUL3 PAK5 IL10 WWOX SETD2 FGFR1 MYB PIK3CB SPOP H2BC17 ASXL1 RUNX1 SOCS1 ACTB AKT1 SOX17 CTNNA1 BCL6 GID4 TUSC3 CSF1R IKZF2 PIK3R3 FGF19 WT1 ZMYM3 INPP4B CDK8 JAK3 GATA2 MAF FGF3 APH1A RET FAS ARHGAP26 JAK1 CDKN2C PIK3R1 PCBP1 PMAIP1 SMAD3 PTEN B2M SERP2 HLA-A RPL11 STK40 PDPK1 DDX3X KDM5A BCL11B MYCL ZNF703 DICER1 IKZF1 NTRK3 PAG1 FLT1 CILK1 IDH2 ERCC2 SRSF2 EXOSC6 FANCG INPP5D EPHA3 HDAC7 SYK BCL10 LRRK2 BCL7A FGF12 FLCN STAG1 FANCA PDS5B PDCD11 FYN KMT2A CD36 HDAC1 BRCA2 KDM4C AXIN2 CD22 RPTOR MAP3K1 DKC1 PRKDC MSI1 RAD54L XPO1 SPEN CHD2 CARD11 EP300 CEBPA FH H1-3 RYBP TMPRSS2 MEF2C SOX9 CTCF ARFRP1 BRCA1 PAK3 TP63 KIT KAT6A KRAS NF2 SMAD4 CRBN IRF4 ARID1B IRF8 ESCO2 FGF14 VHL INPP4A PIK3CG IRS2 CCN6 RICTOR TRAF3 LRP1B BRIP1 LEF1 BCL2L2 PALB2 EGFL7 FANCM CCND3 H2BC5 ERCC4 FGF7 TBL1XR1 FRS2 FOXO3 NCOR1 FAT3 H3C2 MYC PIK3R2 NTRK2 TRAF5 FOXP1 TGFBR2 ARID5B FAF1 CRLF2 AKT3 PRDM1 SH2B3 TP53 RIT1 P2RY8 CHEK2 TNFRSF14 DDR2 MAP2K2 RARA XIAP CDK6 RPS26 KMT2C RPS14 NSD1 ZNF217 PDGFRB ETV1 JUN YES1 MAX DNMT1 CDKN1B BARD1 CIC H2AC6 GLI1 CUL4B CYP17A1 MALT1 CTNNB1 ARID2 STAT4 MKI67 ID3 COP1 FGFR3 FANCD2 MSH3 TAF1 H2BC11 CCNE1 SRC MSI2 MITF CUL4A TET1 CUX1 RPS6KA4 HDAC4 FUBP1 ETV6 NF1 PPP2R1A DOT1L PTPN6 SETBP1 SMAD2 CDKN2B LMO1 U2AF2 CDKN2A APCDD1 STAT3 PDCD1LG2 DNMT3A JARID2 TRRAP SBDS BRD4 PC TOP1 BTG1 ATR SOX10 ERBB2 YY1AP1 AR TOX CTLA4 KDM6A FBXO11 NRAS PAX5 ABL2 H1-4 ATM MED12 RAD50 FLT4 DUSP9 XBP1 DIS3 HSP90AA1 IDH1 PARP1 GNA12 PTPRD SDHC CD70 RELN XRCC3 PDGFRA RECQL4 IRF1 ASXL2 IGF1R KDM5C MYO18A CAD INSR CD79B H2BC12 RAF1 RAD51D EBF1 HRAS NPM1 INHBA PTPRO SDHD RHOH TGFBR1 DNMT3B TERT FLT3 U2AF1 IGF1 PMS2 RASGEF1A SHQ1 ERBB3 RPL13 PHF6 IRS1 MDM2 POLE CKS1B E2F3 TNFRSF17 NT5C2 H2AC11 FBXW7 BLM

Column: NIHMS1564247-supplement-1.xlsx-Table_2-Unnamed_15
Caption: study the impact on HSC transcriptional priming, before secondary genetic events may take place31 (**Supplementary Table 1**)
Genes (512): CD33 DBI LAT2 PLAU SNRPG SPRY1 HLA-DPB1 ID2 FAM89A FBXW7 CYGB KLF6 CAT CYTIP ACAA1 CLU FHIT JUNB MT-CYB HNRNPH1 ANKRD28 PPOX ANXA2 PRTN3 ALOX5AP EPCAM HPGDS SRSF2 TARS2 RPL22L1 PNMT ZBTB16 RNASE6 RAB32 INPP4B EREG TMED1 GP9 RAMP1 SRD5A3 ACTG1 NMRAL1 FERMT3 CFD MS4A4A PMAIP1 VPREB3 CKS1B S100A4 TUBA1A LST1 HLA-DQA1 PPP1R15A ELANE MZB1 ATP5IF1 NUDCD3 HBA1 GPR171 USP33 ERLN MYC ZC3H14 C1QTNF4 RAB33A SYNGR1 FAM107B KCNH2 TM9SF4 EMILIN1 CASP3 CD63 OXA1L VAMP8 CNRIP1 CD44 DPAGT1 FANCD2 HBA2 RCN1 CKB S100A10 SLC40A1 CDKN3 PDCD4 ZNF672 ANPEP CALR TPX2 NPW TBL3 HLA-B CCND3 BST2 CXCR4 HLA-DOA CLEC11A CD37 TMX4 CDC20 LXN SYTL3 ENG CCNB1 RASGRP3 HMGN2 THBS1 HSP90AA1 TUBA1C LCP1 PRMT5 IFIT3 PIM3 UBE2J2 S100A6 NMU LSP1 TMUB1 MNDA HLA-E LY86 FAM111B TUBA4A HSPD1 CENPA GPX1 PRSS21 LEF1 HDAC5 HSP90B1 RGS18 HSPE1 PRTFDC1 CEP68 JUN GNAI3 TLCD4 REXO2 VIM CD164 CXCL2 LGMN COTL1 MS4A6A PAG1 BIN1 BASP1 DCTN2 AARS1 HMGB2 AZU1 TSC22D3 UBE2C BIRC5 LILRB4 TOP2A DUSP10 PRDX2 PBX1 SELENBP1 MT-ND2 AIF1 HMGB1 DUSP1 MS4A1 ARRDC1 CD52 MS4A3 EHD2 EIF2B5 LAT DNTTIP1 PSMB9 FLT3 H2AC6 CHST13 ARHGDIB CD79A CD69 CD36 AP1S2 LAPTM4B ANXA1 LYST CLEC1B COP1 CEBPD TPM1 LRRC26 SYPL1 NRGN ACOT2 ENO1 BIN2 TGFB1I1 CLMB SETD7 MED29 RCSD1 PRDX1 PYGL TYROBP ZCCHC7 CALHM2 CDCA3 GADD45A PTTG1 IGSF10 CD79B ASF1B DAD1 DEPP1 AREG IL7R APMAP OAT CDK1 TUBB OTULINL RGS1 CSF2RB PCNA YBX1 BLVRB CSTA EIF4A2 IFITM3 MAP3K8 IDI1 FARSB HBD MT-ND1 METAP2 VASP CEACAM4 MDK CENPF DYNLL1 CAVIN2 CTSS CTSO PGM1 KRI1 AAAS GATA1 CEBPA MGST1 CLK3 ACTB EMP3 UBAC1 ADA RGCC CASP1 HLA-DMA LGALS1 MT-ATP6 EGR1 CD74 AKIRIN1 VAMP5 SOX4 SELL ALAS2 ID3 APOL4 FTH1 CA2 ARPC1B TMSB10 GGH PKM ASMTL MT-ND4 GLRX5 PRSS57 HGF SOD2 HMBS TUBA1B DUT HBB PITHD1 ZFP36 AURKB SPINK2 SMIM1 STMN1 IL1B PF4 SNX20 MRPS30 FAM178B CAST CCNA2 AFG3L2 ACSF3 NUSAP1 SSR4 H1-10 SPI1 TPM4 PLK1 FCER1G TGFB1 SOCS2 F13A1 GLIPR1 LTC4S CYTL1 HLA-DPA1 SLC44A1 CARS2 APPL1 ACTR10 LDLRAD4 FCER1A HMMR ZFAND2B CD9 DENND10 NKG7 SERPINB1 CLEC12A ATF7IP2 GSDMD P2RX7 GTF3C5 SRPRB SPARC EBF1 IRF8 APOE CCN2 LTBP1 BTG1 MT-ND5 FYB1 MPO STK4 TUBB4B CST3 DNTT PPP1R14A PLEK CFP CCNG1 PRKCH HLA-DRA ATXN2 LIMS1 LTB BLK FOS RRM2 TSC22D1 HES6 H1-2 NR4A1 HLA-DRB1 MS4A7 CXCL3 CALHM6 CST7 GSTP1 PALLD DLGAP5 VPREB1 ATF3 MSI2 TK1 CD34 SLC66A2 NPM1 APOC1 MYO5C CORO1A ANKRD54 TFRC S100A9 MAP1A KLF1 SSBP2 CTSG IFIT2 HLA-A AHNAK CMTM7 NOB1 GSN TTC14 HOPX ITFG2 S100A8 MKI67 MT-CO3 RAP1B EEF2 MMP2 NFKBIA CARHSP1 HNRNPA0 PTPRCAP H1-0 HLA-DMB CITED2 ITGAL PDLIM1 SNCA CA1 RFESD KLF2 DEGS1 SPON2 CRYGD IFI6 GLB1 TRABD HLA-DQB1 BEX1 H2BC21 PTX3 LYZ CRHBP CLIC1 ZNF770 SPTBN1 CAND1 TMEM14C ARL6IP1 CSF3R POLR2D SH3BGRL3 SRGN MLST8 PLCXD1 UBC HCST APOBEC3C MT-CO1 ACAD9 BCKDK PCLAF ATP13A1 RSU1 LPIN1 TNFSF13B LAPTM5 AHSP HSPA5 HBG2 FAM124B IGLL1 CHMP2B CD83 MRI1 MYL4 TYMS PLAC8 AKR1C1 ITM2C TRPV2 G0S2 EMC6 CITED4 ALDH1A1 CNN3 UNG MT-CO2 NOP10 IFI27L2 TMEM14B PSMC4 KPNA2 HLA-DRB5 PTP4A3 TM4SF1 CD22 NANS HLA-C ITGA2B DOK1 CYBA NUF2 YPEL5 CKS2 NCOA7 TAGLN2 ARIH2 ISG20 CMTM5 HMGA1 CXXC1 CBFA2T3 LOX CSF1 PSMB8 CCNB2 AVP DAGLB RAN TMSB4X RNASE2 C12orf75 LIMD2 GBP2 HLA-DQA2 H4C3 FXYD5 SIK1 NINJ1 PHGDH
